Paper: PMC5008817
Gene lists read by software from the paper's tables and supplementary files (Rummagene). Names were converted to human gene symbols, whatever the organism studied; row order is not kept.

Column: pone.0161013.s005.docx-0-S1_Table_Primer_sequences_used_for_real-time_fluorescence_qPCR_1
Caption: the self-designed primers purchased from GenoTech (GenoTech, Daejeon, Republic of Korea) are presented in **S1 Table**  Primer sequences used for real-time fluorescence qPCR.(DOCX)  Click here for additional data file
Genes (9): CD19, GAPDH, IL10, IL17A, IL4, IL5, MMP9, TIMP1, TNFSF13B
